Paper: PMC12149609
Gene lists read by software from the paper's tables and supplementary files (Rummagene). Names were converted to human gene symbols, whatever the organism studied; row order is not kept.

Column: mmc1.docx-1-Table_S2_The_primers_used_in_this_study
Genes (8): IL10 MYOG MYF6 IL6 IGF1 MYOD1 PCNA MYF5
